Paper: PMC6985126
Gene lists read by software from the paper's tables and supplementary files (Rummagene). Names were converted to human gene symbols, whatever the organism studied; row order is not kept.

Column: 41467_2020_14381_MOESM6_ESM.xlsx-Supplementary_Table_3B-HGNC_Gene_Symbol_Patient_ID
Caption: from each sample, with a large overlap of gene identification across different datasets (Fig. **3**)  Supplementary Data 3
Genes (366): PTH2R, MTCL1, ZXDC, EHMT2, CECR2, ZNF23, TRAF3IP3, ECPAS, CD1C, SGCD, DPY19L1, SMIM21, PDZD2, DNAJC14, KIF25, PRB3, INTS5, PKP3, KIR3DL2, SIPA1, PPP1R13L, KIF1C, HYDIN, ANKRD6, HLA-DPB1, LRRC59, VEGFA, NUP153, CERK, INSRR, DEFB132, TRPC3, LILRB4, NACA2, TNIP3, PEX2, TBC1D5, ITGAM, MUC3A, FRAS1, GAN, GPR50, NXNL1, TESPA1, G6PD, ESX1, FBXW9, CYP4F22, OR2L5, ERCC2, CPSF3, ZNF266, POGLUT2, COPS9, TRPM6, POLE4, APOE, ANKRD30A, SLC2A11, CRELD2, MAVS, DYNLT2, CRMP1, NDUFA8, ATXN2, HPF1, NFIA, LRRC74A, SUPT6H, DENND4C, MROH1, KRTAP9-6, DOCK1, TSC2, OR2V1, RASGRF1, QRICH2, AUP1, CD163L1, MUC12, ZWILCH, OR8H3, NOSTRIN, MMP28, TFAP4, EPHB6, PROKR1, KAT8, LSAMP, ZNF655, ANO5, FCGR3A, DNAJB12, CCNH, BCL7C, ABCA9, MEF2D, CEP126, TMEM131L, COL6A2, PEG3, CPNE8, CFHR5, RNF157, TOMM6, AKAP9, MEGF9, ZNF584, IKZF1, MUC20, FOXA1, CACNA1B, ACSM6, ZMYM2, ZNF669, GOLGA6L6, HERC1, TNK2, TMEM131, SLC9A9, MAZ, MUC5AC, CEACAM1, PGGHG, VASN, LHCGR, ASB2, PLXNA2, HTR1B, HNRNPL, HS2ST1, SPATA31H1, UMOD, THOP1, LRRC37B, PPP4R3A, MYO9B, TMEM101, PNPLA1, C19orf33, VWA5A, TEK, FCHO2, C5orf58, BEGAIN, TMEM39A, ELFN2, RABL6, CELA3A, ZC3H13, PAN3, CENPF, GFM1, ACTN3, TBC1D1, NCDN, BRCA1, DDX5, WDR97, RASA3, XPNPEP2, NEUROD1, OR9G1, IGFALS, LARS1, MMP25, LRRC37A2, KMT2D, ASF1A, WNT2, S100A13, LMLN, EIF4G3, ZPR1, MIB2, ADAMTS7, NOB1, DDX3X, GLIS1, NUF2, SEC22A, RPGR, CCT6A, TENM4, NAV2, ROBO3, AGAP3, RAP2B, ZNF347, OLFM4, EIF6, GAA, CASP2, TCF20, MED13L, LILRB3, PFKM, SNRPB, ATM, PLCB4, KLHDC7B, CAPRIN2, NAA25, ALDOA, RPGRIP1, MAPK6, TAMM41, CAMSAP3, UPK3B, EPHB2, MPHOSPH10, TMEM150A, NSUN6, SHANK3, CACTIN, TUT1, SLC9A1, TET2, CYP4F8, ZNF324, MN1, PRG3, KIF18B, RIPOR2, ADAMTSL1, BAP1, OR4F6, GOLGA6L2, TAS2R10, POLE, SULF2, DFFA, KIAA1210, PCSK5, LRRC37A, BCAS4, USP9X, MIA3, PKD1, C2, MYH6, ZC3H3, ANKRD12, OR6N1, MUS81, SPOUT1, PCDH15, NPR2, CALR, OR11G2, FRMPD3, TRMT1, YEATS2, PTPRZ1, OR5AC2, PTPDC1, OSBPL1A, UBXN2B, ADAMTS14, LHPP, MSR1, VWA2, CCDC88C, OR1A1, IQSEC2, NLRP1, TP53INP1, FAT2, RPSA, CAT, DYNC1H1, LEPR, MRI1, LAMA2, INO80E, PCDHB9, PLEKHH3, DTX1, USP7, ARHGEF12, LAMP5, ADGRB2, SLC28A1, DNAH3, OPN1LW, GATA3, KLK9, PCDHA1, CASZ1, RANBP9, DGAT1, C6, POLR1C, FER1L5, ADCY1, RAD54B, PDE8B, SLC1A3, LIPF, DOC2B, SIGIRR, TP53, PRODH, NEB, ROCK1, STAU1, HELB, IL1RAPL2, OR2J3, ANKHD1, FAT1, OR10A6, KMT2B, FAM89A, KCNJ11, MUC4, CKAP4, ERBIN, AKAP12, AGL, TMEM121B, MC4R, FASTKD4, TENM2, LRP11, ZEB2, ADGRV1, TYRO3, WDR26, OR10A7, FRY, FBXL14, PSMB9, HSP90AA1, ZNF83, ZNF217, CYFIP1, THSD7B, APBB1IP, GRID1, BCL11A, KRTAP1-3, RPTOR, ZZEF1, GOLGA8J, NCKAP5, PTPRD, PIK3AP1, LIME1, NUDT19, FLG, PIK3CA, TPRN, MAP3K9, IGHMBP2, FMNL2, ABCB4, CRAMP1, QKI, SH3YL1, FCGBP, GCC1, SACK1A, RPS6KB2, FRMPD4, CFTR
